Paper: PMC9524090
Gene lists read by software from the paper's tables and supplementary files (Rummagene). Names were converted to human gene symbols, whatever the organism studied; row order is not kept.

Column: 12920_2022_1362_MOESM1_ESM.docx-0-Gene
Caption: Celemics Custom Panel (Celemics Inc., Seoul, Korea), which enriches a 372,068 bp region spanning **1**  Additional file 1. Supplementary table and figure
Genes (143): ABAT, ACVR1, AGGF1, AKT1, AKT1S1, AKT2, AKT3, ANTXR1, ATG13, ATXN1, ATXN2, BAD, BAX, BCL2, BCL2L11, BMPR2, CCBE1, CCM2, CCND1, CDH5, CDKN1A, CDKN1B, CHUK, DDIT4, DEPTOR, EEF2K, EIF4E2, ELMO2, ENG, FAT4, FH, FLCN, FLT4, FOXO1, GAB1, GAB2, GAB3, GDF2, GLMN, GLUL, GNAQ, GSK3B, HIF1A, HRAS, HSPB1, IKBKB, ILK, IRS1, JAK1, KCNK3, KDR, KRAS, KRIT1, LMNA, LPIN1, LYN, MAP2K1, MAP2K2, MAP2K3, MAP2K6, MAP3K8, MAPK1, MAPK14, MAPK3, MAPKAP1, MAPKAPK2, MAPKAPK3, MDM2, MLST8, MTOR, MYT1, NF1, NOS1, NRAS, PDCD10, PDCD4, PDK1, PDPK1, PFKFB2, PGF, PHLPP1, PIK3AP1, PIK3CA, PIK3CB, PIK3CD, PIK3R1, PIK3R2, PIK3R3, PIKFYVE, PLCG1, PLCG2, PPP2CA, PPP2CB, PRKAA1, PRKAA2, PRKCA, PRKCB, PRKCG, PRR5, PTEN, PTK2, PTPA, PXN, RAF1, RAG1, RASA1, RASGRP1, RHEB, RICTOR, RPS6, RPS6KB1, RPTOR, SDHB, SDHD, SGK1, SHC1, SMAD4, SMAD9, SND1, SOS1, SOS2, SOX18, STK11, SYK, TBC1D4, TEK, THEM4, TP53, TSC1, TSC2, UBC, ULK1, VEGFA, VEGFB, VEGFC, VEGFD, VHL, WEE1, XIAP, YWHAB, YWHAE, YWHAG, YWHAH

Column: 12920_2022_Article_1362.nxml--Mutated_gene
Caption: the affected tissue with a variant allele frequency (VAF) > 0.01 (Tables 2 and **3**)  In silico identification of mutations in patientsPIK3CAKRASPTENMAP2K3GNAQTBC1D4TEK
Genes (7): GNAQ, KRAS, MAP2K3, PIK3CA, PTEN, TBC1D4, TEK
